Source: Rummagene, which extracts columns of genes from supplementary tables. Genes are given as human symbols even where the study used another organism, and not in the table's order.

Genes (93): ACAN ADAMTS14 APCDD1 B3GNT4 BMP7 C2 C2orf72 CCDC88C CCND2 CD74 CD82 CFTR CHRNA3 CLIC5 COL4A3 CR2 DHCR7 DHRS3 DYSF ELMO1 ENTREP2 FADS2 FGFR2 GABBR2 GAPT GATA4 GDPD4 HMCN1 HS3ST5 HSD17B2 IL27RA IRF4 ISM2 ITGA9 ITIH5 KCND2 KCND3 KCNJ12 KCNQ3 KCNS2 KIF26B LIN7A LMX1B LPL LRP1B LRP2 LRRC55 LRRN2 MAPK4 MARVELD3 MYOM2 MYORG NEBL NKX2-4 NKX3-2 NPNT NRN1 NUTM1 PARM1 PAX2 PCDH9 PCSK9 POU3F1 PPP1R16B PRKCQ PROM1 PTPRD RASGEF1C RASL11B RET RGS16 RGS6 RTN4R RYR3 SCD SCN1B SGPP2 SHISAL1 SMR3B SPON1 SPSB4 SPTA1 ST3GAL1 SV2B TAF15 THBS4 TMC6 TMEM178B TRIM17 TRPC7 TUBA3D TUBA8 ZIC5
Column: PATH-249-90-s006.xlsx-TAB_S2_b-Supplementary_Table_S2_b_Top_100_upregulated_and_downregulated_genes_in_TAF15-NR4A3_vs_EWSR1-NR4A3_engineered_cell_models
Caption: (260) and including molecules implicated in nervous system development (Figure 3C; supplementary material, Table **S2**)  Table S2. Transcriptional profiling of E‐N and T‐N cell models  Click here for additional data file

Genes (92): ACAN ADAMTS14 APCDD1 B3GNT4 BMP7 C2 C2orf72 CCDC88C CCND2 CD74 CD82 CFTR CHRNA3 CLIC5 COL4A3 CR2 DHCR7 DHRS3 DYSF ELMO1 ENTREP2 FADS2 FGFR2 GABBR2 GAPT GATA4 GDPD4 HMCN1 HS3ST5 HSD17B2 IL27RA IRF4 ISM2 ITGA9 ITIH5 KCND2 KCND3 KCNJ12 KCNQ3 KCNS2 KIF26B LIN7A LMX1B LPL LRP1B LRP2 LRRC55 LRRN2 MAPK4 MARVELD3 MYOM2 MYORG NEBL NKX2-4 NKX3-2 NPNT NRN1 NUTM1 PARM1 PAX2 PCDH9 PCSK9 POU3F1 PPP1R16B PRKCQ PROM1 PTPRD RASGEF1C RASL11B RET RGS16 RGS6 RTN4R RYR3 SCD SCN1B SGPP2 SHISAL1 SMIM10L2A SMR3B SPSB4 SPTA1 ST3GAL1 SV2B THBS4 TMC6 TMEM178B TRIM17 TRPC7 TUBA3D TUBA8 ZIC5
Column: PATH-249-90-s006.xlsx-TAB_S2_b-Unnamed_1

Genes (86): AADAC ACTBL2 ADCYAP1R1 ALPK2 ANKRD1 ANXA10 BCL2A1 BEND6 CAV1 CCND1 CD44 CDH13 CDK15 CMKLR2 COL17A1 CPA4 CYP27C1 DCLK1 DGAT2 DKK1 EMP1 EREG ESM1 F2RL1 FBXO39 FER1L6 FGF1 FGF5 FRZB GLIPR1 GNG2 GREM1 GRIA4 IL6R INSYN2B IRX2 ITGB2 KCTD16 KIAA1549L LGR5 LOX LRRC17 MB MFAP5 MGARP MGLL MICAL2 MMP10 MMP3 MPP4 MYLK MYPN NAV3 NOG OLR1 OTOF PAPPA PDE3A PDGFRA PDZK1 PLCXD3 PMEPA1 PRR9 PTCHD4 PTGFR PTPN22 RAB27B RGS4 RUNX1T1 SCN9A SEMA3D SLC16A6 SOX17 SPP1 SRGN SYNC SYTL2 TIPE3 TM4SF1 TMEM132E TMEM156 TNFAIP6 TRNP1 TXNIP VAT1L XDH
Column: PATH-249-90-s006.xlsx-TAB_S2_b-Unnamed_7

Genes (84): AADAC ACTBL2 ADCYAP1R1 ALPK2 ANKRD1 ANXA10 BCL2A1 BEND6 CAV1 CCND1 CD44 CDH13 CDK15 CMKLR2 COL17A1 CPA4 CYP27C1 DCLK1 DGAT2 DKK1 EMP1 EREG ESM1 F2RL1 FBXO39 FER1L6 FGF1 FGF5 FRZB GLIPR1 GNG2 GREM1 GRIA4 IL6R INSYN2B IRX2 ITGB2 KCTD16 KIAA1549L LGR5 LOX LRRC17 MB MFAP5 MGARP MGLL MMP10 MMP3 MPP4 MYLK MYPN NAV3 NOG OLR1 OTOF PAPPA PDE3A PDGFRA PDZK1 PLCXD3 PMEPA1 PRR9 PTCHD4 PTGFR PTPN22 RAB27B RGS4 RUNX1T1 SCN9A SEMA3D SLC16A6 SOX17 SPP1 SRGN SYNC SYTL2 TIPE3 TM4SF1 TMEM132E TMEM156 TNFAIP6 TRNP1 VAT1L XDH
Column: PATH-249-90-s006.xlsx-TAB_S2_b-Unnamed_8

Genes (16): EPHB3 NRP2 PLXNA1 PLXNB2 ROBO1 ROBO2 SEMA3A SEMA3C SEMA3D SEMA4C SEMA4F SEMA4G SEMA6A SEMA6D SLIT2 SLIT3
Column: PATH-249-90-s006.xlsx-Tab_S2_i-Supplementary_Table_S2_i_Mean_TPM_values_of_the_axon_guidance_cues_differentially_expressed_in_T-N_vs_E-N_abs_log2_FC_0_6_p_0_05

Genes (99): ADCY1 AFF2 AP3B2 APC2 APLP1 ASTN1 B3GAT1 BMPER BRSK2 BSN C11orf87 C1QL1 C1QL4 CACNA1B CAMKV CBX2 CDKL4 CELF4 CELSR3 CILP2 CPAMD8 CRACD DBNDD1 DCLK1 DCX DISP2 DPYSL4 DTX1 DUOX1 DUOX2 DUOXA1 EDA EML5 ENOX1 EPHB3 ERBB4 FABP5 FAM181B FBXO34 FRMPD1 FRZB GDAP1 GNG4 GPRIN1 GRM4 GSG1L HMGA1 HS6ST3 KCNK3 KIAA1549L KIF5C L1CAM LIPJ MANEAL MAST1 MYO16 NALF2 NEFH NEGR1 NOVA2 OGDHL PAX6 PCDH11X PCDH7 PCDHA1 PCDHB3 PHF21B PIANP PKNOX2 PLEKHH1 PLXNA4 POSTN PRKCQ PRMT8 PSD RAP1GAP RUNDC3A SCG2 SCG3 SCGN SEZ6 SEZ6L2 SIM2 SLC1A3 SOCS2 SOX6 SRRM3 ST8SIA1 STMN3 STX1A SYN1 TAGAP TMEM229B TSPAN18 UNC13A UNC79 VASH2 VAV3 XKR4
Column: PATH-249-90-s005.xlsx-S1_b-Supplementary_Table_S1_b_Top_100_upregulated_and_downregulated_genes_in_TAF15-NR4A3_vs_EWSR1-NR4A3_EMC; PATH-249-90-s005.xlsx-S1_b-Unnamed_1
Caption: muscle and circulatory system development (DAVID Gene Functional Annotation Tool, see supplementary material, Table **S1**)  Table S1. Transcriptional profiling of EMC  Click here for additional data file

Genes (97): ABCC3 ADRA1A ADSS1 AKR1B10 APOBEC2 APOD ASB16 ATF3 ATP1A2 AZGP1 BEST1 BMP2 BTG2 C5 CCDC39 CD109 CD55 CDKL2 CFAP47 CLU CMYA5 COL4A3 CORIN CSRP1 CTH CXXC4 CYFIP2 CYP4F11 CYP4X1 DACH2 DNAH5 DSG2 EGF EPHX1 EYS F8 FGF1 FGL2 FMO5 FOXI2 FRMD1 GABRA4 GABRB1 GPM6A HAND2 HOMER1 HPGD HSPB6 HTR2B IGSF10 IRS4 KLHL13 LDB3 MCF2 MED12L MEGF10 MLIP MN1 MOCOS MYBPH MYOC NECTIN3 NEUROD4 OVCH1 P2RY14 P2RY2 PCOLCE PHYHD1 PIR PLEKHG7 POU2F3 PROS1 PRPS2 RASL11A RCAN2 RELN RSPO3 S100A13 SEMA3C SEMA3G SERPINI1 SLC16A7 SLC19A3 SLC1A5 SLC2A13 SLC6A20 SLC7A11 SORCS1 STAT4 SYTL4 TBX15 TDRD6 TENM4 TRANK1 TRDN TTC12 ZDHHC11
Column: PATH-249-90-s005.xlsx-S1_b-Unnamed_7

Genes (97): ABCC3 ADRA1A ADSS1 AKR1B10 APOBEC2 APOD ASB16 ATF3 ATP1A2 AZGP1 BEST1 BMP2 BTG2 C5 CD109 CD55 CDKL2 CFAP47 CLU CMYA5 COL4A3 CORIN CSRP1 CTH CXXC4 CYFIP2 CYP4F11 CYP4X1 DACH2 DNAH5 DSG2 EGF EPHX1 EYS F8 FGF1 FGL2 FMO5 FOXI2 FRMD1 GABRA4 GABRB1 GPM6A HAND2 HOMER1 HPGD HSPB6 HTR2B IGSF10 IRS4 KLHL13 LDB3 LOC124900286 MCF2 MED12L MEGF10 MLIP MN1 MOCOS MYBPH MYOC NECTIN3 NEUROD4 OVCH1 P2RY14 P2RY2 PCOLCE PHYHD1 PIR PLEKHG7 POU2F3 PROS1 PRPS2 RASL11A RCAN2 RELN RSPO3 S100A13 SEMA3C SEMA3G SERPINI1 SLC16A7 SLC19A3 SLC1A5 SLC2A13 SLC6A20 SLC7A11 SORCS1 STAT4 SYTL4 TBX15 TDRD6 TENM4 TRANK1 TRDN TTC12 ZDHHC11
Column: PATH-249-90-s005.xlsx-S1_b-Unnamed_8

Genes (26): CXCR4 EFNB3 ELAVL2 EPHA6 EPHB2 EPHB3 NEFH NPDC1 NRP2 PLXNA1 PLXNA4 PLXNC1 RELN ROBO1 SCG3 SEMA3C SEMA3F SEMA3G SEMA4D SEMA5A SEMA6C SLIT1 STX1A SYP UNC13A VAV3
Column: PATH-249-90-s005.xlsx-S1_h-Supplementary_Table_S1_h_Mean_TPM_values_of_the_exon_guidance_cues_differentially_expressed_in_TAF15-NR4A3_vs_EWSR1-NR4A3_EMC_abs_log2_FC_0_6_p_0_05

Paper: PMC6766969
